Paper: PMC3766266 (part 60 of 105)
Gene lists read by software from the paper's tables and supplementary files (Rummagene). Names were converted to human gene symbols, whatever the organism studied; row order is not kept.

Column: 1476-4598-12-70-S6.xlsx-c2_all_v3_1_symbols_7ARACNE_FAe-Unnamed_144
Genes (719): ABAT, ABCB9, ABCC5, ABCD3, ABHD10, ACAN, ACOT8, ACOX1, ACSF2, ADAM10, ADAM28, ADGRE1, ADIPOQ, ADRA1B, ADRA2B, ADRB3, ADSS1, AFM, AGPAT1, AIP, AKAP12, AKR1C2, AKT2, ALAS1, ALB, ALCAM, ALG5, ALK, ALKBH5, AMD1, AMOTL2, ANKRD36, AP1G1, AP3D1, AP4S1, APCDD1L, APOE, APP, APPL1, ARHGAP19, ARMC8, ARPP19, ARRDC2, ARSB, ARSF, ASAH2B, ASF1B, ASPH, ASS1, ATIC, ATL2, ATP10D, ATP5MC2, ATP5MG, ATP6V0D1, ATP6V1B1, ATR, ATRNL1, ATXN7, ATXN7L1, AURKAIP1, AVPR1A, AZIN1, B4GALT6, BAALC, BAG2, BASP1, BCAR3, BCAS2, BCAT1, BCKDHA, BCKDHB, BEX3, BHLHA15, BICDL2, BIN1, BLTP2, BMF, BNIP3, BPNT1, BRD2, BTG3, BTK, BTN2A2, C1QBP, C1QTNF12, C1R, CA9, CALCOCO1, CALD1, CALML4, CAMK2B, CAP2, CAPN3, CAPSL, CASQ2, CAV1, CAV2, CAVIN1, CBFA2T2, CBX3, CBX5, CCL21, CCL7, CCN2, CCNG1, CCNL1, CCPG1, CCR5, CCR9, CD22, CD300LF, CD37, CD40, CDC42SE2, CDC6, CDCA3, CDCA7, CDH16, CDK1, CDK5R1, CDKN1A, CDKN1B, CDYL2, CEBPD, CENPU, CEP57, CFAP276, CFD, CHD7, CHEK1, CHGA, CHMP7, CHRNA1, CISH, CLDN10, CLDN15, CLN8, CLRN1, CMAS, CNPY2, CNPY3, CNTNAP2, COL11A1, COL27A1, COL4A1, COPS6, CORO1B, COX5A, CPE, CPNE1, CPSF4L, CREB3L2, CREBRF, CRISPLD1, CRYAB, CSRNP1, CTH, CTNND1, CTSH, CUL4B, CWF19L2, CXCL12, CXCL8, CYBB, CYP1B1, CYP26A1, CYP4B1, DAPK1, DCLRE1A, DCUN1D5, DDC, DDIT3, DDT, DDX31, DDX52, DENND1A, DENND4A, DEPDC1, DGKK, DHRS11, DIAPH2, DIDO1, DIPK1C, DLG4, DNAJC2, DNM1L, DOLK, DPAGT1, DSG2, DUSP7, DUSP8, E2F8, EBF3, EBNA1BP2, ECI1, ECT2, EDN3, EGLN3, EHD3, EIF3B, EIF4A1, EIF4B, EIF5, EIF5B, ELAVL2, ELMOD2, EMB, ENAH, ENDOD1, ENO2, ENPEP, EPHA2, EPHB6, ERCC4, ERLIN1, ETFB, ETV6, EVI5L, EZR, FABP3, FAM131A, FAM193B, FAM241A, FAM3D, FARP1, FAS, FBL, FBN2, FBXW8, FCGR2A, FCGR2C, FEM1B, FEZ1, FGF13, FGFR1, FGR, FITM1, FLRT2, FOSL2, FOXM1, FST, FYN, G3BP1, GAMT, GAREM1, GATM, GBE1, GCHFR, GCNT4, GDF15, GHSR, GINS2, GLIPR2, GLRX, GM2A, GMFG, GNB1, GOT1, GPER1, GRB14, GRIA3, GRIN2A, GRINA, GSN, GTF2A2, GUK1, HAS2, HCFC1R1, HDAC2, HEG1, HELLS, HES6, HEXIM1, HHEX, HHIP, HIF1A, HIPK1, HIRA, HK3, HLA-DMB, HLF, HNF4G, HNRNPA1, HRAS, HSD11B1, HSPA1B, HSPA2, HSPA6, HSPA9, HSPB1, IBSP, ID2, IER3, IER3IP1, IFNW1, IFRD2, IGDCC4, IGF1, IGF2R, IGFBP3, IGFBP4, IL13RA1, IL17RB, IL1RAP, IL2RG, IL6R, ILRUN, IMPA2, INPP5A, INPP5F, IRAG1, IRF4, IRF8, ISCU, ISG15, ISL1, ISLR, ITGAL, ITGAV, ITGB5, ITGBL1, ITPKB, JADE1, JAM3, KCNH2, KCNJ5, KCNMA1, KCNN4, KCTD8, KIF12, KIFAP3, KIFBP, KIFC1, KIT, KLF4, KPNA2, KRT18, KRT5, KRT7, KRT86, KYNU, LAMP3, LANCL3, LARP4, LGALS8, LGMN, LIF, LIPG, LMNB1, LMO7, LPIN2, LRP3, LRRC57, LTB, LTBP2, LTBP3, LTBP4, LUZP4, LYL1, LYSMD4, MAFF, MAML3, MAN1A1, MAP2K1, MAP2K2, MAP3K3, MAP4K1, MAP4K2, MAPK8IP3, MAPT, MARF1, MBP, MCC, MCTP2, MCTS1, MEAK7, MEF2C, MELK, MLF1, MMP10, MOB4, MORN5, MPO, MREG, MRPL12, MSI1, MT1G, MT2A, MTHFD1, MTHFD2, MTO1, MUC1, MXD1, MYBPC3, MYLIP, MYO1G, NAA15, NAALADL1, NCF2, NDUFA3, NDUFA9, NDUFV3, NEIL3, NEK11, NET1, NEU4, NF1, NFATC1, NFYB, NFYC, NHERF1, NIBAN1, NIFK, NME5, NMT2, NMUR2, NOTCH2, NPLOC4, NPR1, NPR3, NR1H4, NR2C1, NR4A2, NRSN2, NT5E, NTHL1, NUCLEOLIN, NUDT4, NUP153, NUP37, NUSAP1, NXPH2, NXPH4, NYNRIN, OAS2, OBSL1, OGA, OGT, OR10AG1, OR4B1, OR8A1, ORC4, OSM, OTUD4, OXLD1, P2RX4, PAK1, PCGF3, PCYOX1, PDE10A, PDE4D, PDGFA, PDGFD, PDK1, PDLIM7, PDP2, PECAM1, PFN4, PGBD5, PGM2, PKD2L1, PKIB, PLA2G4A, PLAA, PLAAT4, PLAC1, PLAGL1, PLCB4, PLCG2, PLEKHA4, PLEKHH1, PLLP, PNN, POLD4, POLDIP3, POU5F1, PPARG, PPP2R5A, PPP2R5B, PPP3CC, PQBP1, PRG2, PRG4, PRKAG2, PRKAR1A, PRNP, PROX1, PRP4K, PRPF38A, PSAP, PSAT1, PSEN1, PSIP1, PSMD12, PSMD13, PSMD5, PSME2, PSPC1, PSRC1, PTBP3, PTEN, PTOV1, PTP4A3, PTPRZ1, PTX3, PWWP3B, QTGAL, RAB33B, RAB40C, RAC2, RAC3, RAD21, RAD54B, RAE1, RALGPS1, RANGAP1, RAPSN, RASA4, RASAL2, RBM12, RBM14, RBM3, RBM38, RBM47, RBP1, RBPMS, RET, RFWD3, RGCC, RGS1, RGS4, RIPOR2, RMND5B, RNF126, RNF144A, RNF26, RNF7, RPF2, RPL10L, RPL18, RPS20, RPS21, RPS27A, RPS29, RPS6KA1, RPS9, RPTN, RRM2, RRP1, RSRC2, RTEL1, RTN4, RUVBL1, S100A1, S100A14, S100A6, S100A8, S100P, S1PR4, SAT1, SCCPDH, SCML1, SCNN1A, SDF2L1, SECISBP2L, SELENOW, SEPHS1, SERBP1, SERPINB2, SERPINB8, SERTAD2, SGCB, SH2B3, SHISA7, SHOC2, SLAMF8, SLBP, SLC10A3, SLC16A1, SLC16A6, SLC22A17, SLC25A29, SLC25A37, SLC25A5, SLC25A51, SLC26A2, SLC26A4, SLC26A5, SLC2A3, SLC2A4, SLC2A6, SLC2A9, SLC35A4, SLC35D3, SLC39A4, SLC39A6, SLC3A1, SLC4A7, SLC6A2, SLC9A6, SLCO3A1, SLFN12, SMARCA1, SMARCA2, SMARCA5, SMC1B, SMCO4, SNCA, SNN, SNRPB, SNU13, SNX14, SON, SOWAHC, SOX4, SPEG, SPIN4, SPOCK1, SPRY2, SRP14, SS18, SSB, SSBP4, STC1, STEAP3, STK26, STX16, STX1A, SULT1A1, SULT1C2, SUN2, SYCP2, SYNGR3, TAF7, TAGLN, TCF25, TCF3, TCF7, TCTA, TEX261, TFDP1, TFRC, TGM2, THAP12, THOC2, TIRAP, TK1, TM7SF3, TMBIM4, TMEM158, TMEM170A, TMEM201, TMEM47, TMEM74, TMOD1, TMSB10, TNFAIP2, TNFRSF1A, TNFRSF21, TNFSF10, TNMD, TNPO2, TNRC6B, TNRC6C, TOR1AIP2, TPP2, TPPP2, TRA2B, TRAK2, TRAM2, TRH, TRIM29, TRIM63, TSC22D1, TSEN54, TTC13, TTPA, TUBA4A, UBA1, UBL5, UCN, UMPS, UPK1B, USP2, USP4, VASH2, VCL, VCP, VCX3A, VEGFA, VILL, VKORC1, VMP1, VSX2, VWA8, VWF, WASF1, WDR54, WIPF1, WIPI1, WWTR1, XCL1, XPO7, YIPF5, YTHDC1, ZBTB11, ZC3H12C, ZFP36L1, ZFTA, ZKSCAN3, ZNF140, ZNF157, ZNF207, ZNF281, ZNF510, ZNF532, ZNF740, ZNF862

Column: 1476-4598-12-70-S6.xlsx-c2_all_v3_1_symbols_7ARACNE_FAe-Unnamed_145
Genes (731): ABCB1, ABCB10, ABCC1, ABCC10, ABHD11, ABHD15, ABHD2, ABHD8, ABRAXAS2, ACADM, ACAT1, ACOT6, ACSL3, ACTL6B, ADAM19, ADAM22, ADAP2, ADGRL2, AEBP1, AIFM1, AK3, AKIRIN1, AKR1C2, ALDH3B2, ALDH6A1, ALG8, ALKBH1, ALPK2, AMPD3, ANLN, AP2M1, APOO, APP, APPBP2, ARF4, ARL14, ARL2BP, ARL5A, ARPC2, ASAH1, ASGR1, ASPSCR1, ATP1A1, ATP5MC2, ATP6AP1, ATP6AP2, AVL9, AXL, B2M, B3GALNT1, B3GALT6, B4GALNT3, B4GALT1, BAD, BBX, BCAM, BCL2, BHLHE40, BLMH, BLVRB, BPTF, BRD3OS, BTD, BTF3L4, BTG1, C1GALT1C1, C1R, C1RL, C1orf21, CACHD1, CACNG6, CALD1, CALHM6, CALML4, CAMK2A, CAMK2N1, CAPS, CARD11, CARMIL1, CARNMT1, CAST, CAVIN1, CCDC110, CCDC8, CCL2, CCL22, CCNB1, CCND1, CCNG2, CCNO, CD109, CD244, CD2AP, CD302, CD52, CD84, CD86, CDC42EP2, CDC42EP3, CDCA3, CDCA7, CDH12, CDH19, CDK1, CDK4, CDK6, CDKN2C, CDT1, CDX2, CEACAM5, CELF2, CENPO, CEP170, CFLAR, CFTR, CHAF1B, CHCHD1, CIITA, CITED2, CLIC1, CLIP1, CLU, CNGA1, CNN2, CNR1, COIL, COL1A2, COPE, COPS2, COQ5, COTL1, COX6C, COX7B, CP, CPA3, CPAP, CRIP1, CRLS1, CRNN, CRYL1, CSF1R, CSNK1A1, CSTF2, CTSV, CX3CL1, CXCL2, CXCR1, CXCR4, CYBA, CYBB, CYP4B1, CYP4F11, DAB2, DACH1, DAPK2, DBF4, DDC, DDN, DDOST, DENND5A, DENR, DHCR24, DHFR, DHRS9, DHX8, DLG3, DLK1, DMTN, DPP4, DPYSL3, DRC1, DST, DUOX1, E2F2, ECM2, EFNA1, EFNB2, EGFR, EIF4A2, ELK1, ELMO2, ELN, ELOVL6, EML3, ENAH, ENPP3, EP300, EPAS1, EPHA1, EPHA6, EPSTI1, ERGIC2, ERP29, ESD, F10, F11R, FABP4, FABP5, FAHD2A, FAM131A, FAM162B, FAM3C, FAM89A, FBLN1, FBXO6, FCGR2B, FERRY3, FES, FGFRL1, FHDC1, FHL2, FITM1, FKBP5, FOS, FOSL1, FOXC1, FOXP1, FSTL5, FUBP1, FUT2, FYB1, FZD6, GADD45A, GADD45G, GASK1B, GATA3, GATA6, GDF11, GDF15, GDPD1, GEM, GET3, GFPT1, GHSR, GJA1, GJB4, GLS, GM2A, GMPPB, GMPS, GNA12, GNB1, GPBAR1, GPC3, GPR32, GPSM1, GPSM2, GRB2, GRHL2, GRIA3, GRK2, GSN, GTF2F2, GTSE1, H2AZ1, H2BC13, H4C2, HAND2, HBB, HBEGF, HDC, HELLS, HELZ2, HERPUD1, HES1, HGF, HHEX, HIBCH, HLA-DQA1, HLA-F, HLTF, HMGB1, HNF4G, HNRNPAB, HOMER2, HOXA9, HS3ST3B1, HSP90AA1, HSPH1, HTR2C, IER5L, IFI16, IFITM1, IFITM3, IFNGR1, IFRD1, IFT57, IGBP1, IGF2R, IL13RA1, IL13RA2, IL1R2, IL6, ILF2, ING2, IPO5, ISLR, ITGB1, ITGB5, JARID2, KCNJ6, KCNK7, KDM4C, KDM5C, KHDC4, KHNYN, KIAA0930, KIF18B, KIF23, KIFC1, KLF5, KLHL23, KLK9, KNTC1, KPNA2, KRT16, KRT6A, LAIR2, LAMA2, LAMB2, LAMC1, LAMP1, LAMP2, LARP1, LARS1, LGALS3BP, LHPP, LIFR, LIMS2, LMNB1, LPAR1, LRFN3, LRFN5, LSM14B, LTB4R2, LTBP2, LY6E, LY75, LYSET, LYZL4, MACROH2A1, MAF, MAGEL2, MAN2C1, MAP2, MAP2K2, MAP7, MAPK3, MAPKAPK3, MBNL2, MBP, MDH1, MED12, MEIS2, MELK, METTL13, MGAT1, MGAT2, MGLL, MICALL2, MICU1, MLF2, MLNR, MME, MMP10, MN1, MOCS2, MOGAT2, MSN, MTHFD2, MTNR1A, MUC3A, MUSTN1, MX1, MXD1, MXRA8, MYBBP1A, MYC, MZB1, N4BP2L2, NACA, NANS, NASP, NATD1, NBPF1, NCAPD2, NCAPH, NDC80, NDUFA7, NDUFAF3, NDUFB10, NDUFB3, NDUFB5, NEFH, NEFM, NELFE, NEUROG1, NFS1, NGFR, NHERF2, NKX3-1, NME1, NME3, NOTCH3, NPC2, NPFFR1, NPR3, NSD3, NSUN3, NTHL1, NUDT12, NUP205, ODC1, OLFM1, OPN3, OR4X2, OR5J2, ORC1, ORC5, ORM1, OSGIN2, OSM, OTUB1, PAIP1, PAX3, PCNA, PCSK1N, PCSK9, PDE10A, PDZD11, PFKFB3, PGM2, PHC1, PHF5A, PHF8, PHLDA2, PHTF2, PI3, PIGN, PLA1A, PLAU, PLK2, PLK3, PLK4, PLSCR3, PMP22, POFUT3, POGLUT1, POLD3, POLR1B, POLR1F, POLR3K, PON1, POP7, PPM1B, PPP1R12A, PPP1R18, PPP2R5C, PPP2R5D, PPP2R5E, PREX1, PRKCA, PRKCSH, PRKCZ, PRPSAP2, PRSS23, PSAT1, PSMA6, PSMD13, PSMD7, PSME1, PTGS2, PTMS, PTP4A1, PTPN13, PTPN4, PTTG1, PWP2, PXDN, RAB26, RAB3B, RAB6A, RAB8B, RABEP1, RABGGTA, RAD1, RAD23B, RAD54B, RAET1L, RAF1, RALGDS, RANBP1, RAP1B, RAP1GAP2, RARA, RASD1, RASGRP3, RASSF4, RBMS1, RBMY1A1, RBPMS, RCAN2, RCC1, RCN3, REEP5, RELB, RESF1, RFC2, RGS16, RGS2, RGS4, RHOBTB2, RIN3, RITA1, RND3, RNF125, RNF19B, ROGDI, RPA3, RPE, RPL18A, RPL36AL, RPL7, RPS21, RPS4Y1, RPS6KA6, RRM2, RSAD1, RSAD2, RSPH14, RUNX2, RXYLT1, S100A10, S100A2, S100A3, S100A4, S100P, SACK1F, SAMM50, SAT1, SAXO5, SCAF4, SCARB1, SCG3, SELP, SEMA6A, SEPTIN9, SERINC2, SERPINB6, SESN2, SESTD1, SFN, SFRP1, SFT2D2, SGO2, SGTB, SH3BGRL2, SH3BP4, SHISAL1, SIVA1, SKAP1, SKI, SLA, SLC10A2, SLC11A2, SLC14A1, SLC15A3, SLC16A4, SLC17A6, SLC1A4, SLC22A4, SLC25A1, SLC25A37, SLC26A11, SLC29A1, SLC2A5, SLC30A1, SLC30A5, SLC38A3, SLC39A8, SLC3A2, SLC44A1, SLC45A3, SLC46A1, SLC5A3, SLC6A1, SLC8A1, SLC9A1, SLCO1B3, SLITRK4, SMARCA1, SMPD1, SMPDL3B, SNRPA1, SNTA1, SNX8, SORCS2, SOX11, SP4, SPATA6, SPEG, SPRR3, SQOR, SREBF2, SREK1, SRP19, SRSF6, SSX2IP, ST8SIA5, STARD13, STAT1, STBD1, STEAP3, SYBU, SYF2, SYNE1, SYNGR2, SYNM, SYT11, TACC3, TAF4B, TAF9B, TAOK1, TARBP1, TBC1D2B, TBC1D31, TBXT, TCEA3, TCF7L1, TCN2, TENT5C, TESC, TET1, TFF1, TGFBR2, TGFBRAP1, THBS1, TIMP2, TJP2, TLR4, TLR9, TM6SF2, TM7SF3, TMEM176B, TMEM184B, TMEM200A, TMEM248, TMEM91, TMEM97, TMPO, TMUB2, TNFSF12, TNFSF13, TNFSF9, TNIK, TNK2, TNS3, TOP1MT, TOP2A, TOR4A, TOX, TRAF5, TRAM1, TREM2, TRIB1, TRIB3, TRIM23, TRIM29, TRIP11, TRIP13, TRPM5, TRPS1, TSEN2, TSPO2, TSPY1, TSSK6, TTK, TTYH3, TUBA4A, TUT4, TXLNG, TYMS, TYW5, UBA3, UBA7, UBALD2, UBASH3B, UBB, UBE2N, UBE2T, UBE2V2, UBE4A, UCHL1, UCP2, UFSP2, UGP2, ULK2, UNCX, USP34, UVRAG, VARS1, VGLL4, VPS37B, VSIG4, VSIR, VWF, WASHC3, WDR31, WDR44, WIPF2, WNT4, WSB1, WWC1, XDH, XPA, YAE1, YPEL2, YY1AP1, ZBTB1, ZBTB18, ZBTB7B, ZEB2, ZMYM2, ZNF134, ZNF155, ZNF404, ZNF436, ZNF474, ZNF518A, ZNF536, ZNF830

Column: 1476-4598-12-70-S6.xlsx-c2_all_v3_1_symbols_7ARACNE_FAe-Unnamed_146
Genes (727): ABCC2, ABI3BP, ACD, ACO2, ADAM11, ADAM9, ADGRL4, ADORA2B, ADRA1D, AEBP1, AGFG2, AGL, AHCYL1, AIMP2, AJM1, AKAP12, AKR1C3, ALDOA, ALG12, ALKBH4, ALOX5AP, ALOXE3, ALX1, AMBP, AMD1, AMPD3, ANGPT1, ANKRD10, ANKRD28, ANKRD33, ANKRD46, ANKRD54, ANKS1A, ANO1, ANXA13, ANXA2, AP5Z1, APRT, ARFGEF2, ARHGDIA, ARIH1, ARL4C, ARL6IP1, ASAH2, ASB9, ASGR2, ATF7IP, ATP1B3, ATPAF2, AVPR1B, AXIN2, B3GNT2, BARD1, BCO2, BHLHE40, BLNK, BMAL2, BMPR1A, BNC1, BNIP3L, BOP1, BRWD1, BUB1, BUB3, C1QA, C2CD5, C3, C3orf70, C4A, CA12, CACNA1E, CAD, CALM1, CAPN3, CAPZA2, CARD19, CASP7, CAST, CASZ1, CAV1, CBS, CBX6, CCDC88C, CCDC89, CCL20, CCL25, CCN1, CCNA2, CCR6, CD27, CD55, CD59, CD8A, CDC42EP2, CDC42EP5, CDC42SE1, CDC50A, CDKL3, CDKN1B, CEACAM4, CEBPA, CELF2, CENPU, CEP57, CERS1, CERS2, CES3, CETN1, CHEK2, CHMP2A, CIMIP2C, CIT, CKLF, CKS2, CLDN4, CLDN5, CLEC3B, CLIC5, CLSPN, CLTC, CMPK1, CMTR1, CNTN3, COG5, COL11A1, COL12A1, COL18A1, COPS5, CPNE8, CRACDL, CRIP1, CRISP2, CSGALNACT2, CSRNP1, CTDSP2, CTNNB1, CTSC, CTSF, CX3CR1, CXCL10, CXCL8, CXCR2, CYB5A, CYTIP, DACH1, DCAF7, DCTD, DCXR, DDIAS, DDIT4, DDR2, DDX1, DDX20, DEFA1, DEK, DENND2B, DHX30, DKC1, DMXL2, DNAH9, DNAJB13, DNAJB6, DNAJC19, DNAJC7, DNM3, DPY30, DRC8, DSP, DUSP2, DUSP7, DYNC1I2, DYRK4, E2F2, E2F3, E2F4, EBF1, EEF1E1, EFHD1, EIF2S1, EIF5A, ELAPOR1, ELF4, ELOF1, ELP5, EMILIN2, ENDOU, ENO3, ENPP3, ENTPD6, EPB41, EPSTI1, ERCC3, ERG, ERI2, ERRFI1, ESR2, ESYT2, EVI2B, EXOSC5, EXTL2, F2RL1, FABP7, FAM111A, FAM120A, FAM131B, FANCA, FAR2, FASTKD1, FBLN7, FBXL6, FBXO38, FBXO4, FBXO41, FCN3, FEM1A, FGF1, FGF18, FGL2, FHIT, FIBCD1, FICD, FIGN, FKBP4, FKBPL, FN1, FNBP1L, FNDC3A, FOXA2, FUCA1, FUOM, FZD7, GABARAPL1, GABRB3, GABRQ, GAGE2C, GAS1, GAS2L3, GDPD3, GINS1, GJA1, GK, GLI2, GLIPR1, GMNN, GMPPA, GNA14, GNS, GPD1, GPR176, GPR27, GPR39, GRAP2, GRN, GSTZ1, GUCY1A1, H1-2, H2AX, H2BC17, H2BC9, HAMP, HAS2, HBEGF, HBP1, HBZ, HCLS1, HDAC6, HGF, HHEX, HILPDA, HIVEP2, HK2, HLA-DMA, HMGCS2, HMX2, HOXA11, HOXC6, HOXD12, HP, HPD, HPGDS, HPS3, HSDL1, HSPA5, HSPA8, HTR4, ID2, ID3, IFIT3, IGFBP4, IL11, IL22RA2, IL2RB, INCENP, INF2, IRS2, ISYNA1, ITGA5, ITGB1BP1, ITGB3, ITIH3, ITM2C, ITPR1, JAG1, JUN, KARS1, KCNC4, KCND3, KCNJ14, KCNJ8, KCNN4, KIF3A, KISS1, KIT, KLF4, KLF9, KLHL20, KLHL22, KLHL25, KLK3, KLK8, KPNA2, KPNA6, KRT40, KRT8, LAMTOR5, LAPTM5, LARGE1, LAT2, LAX1, LCE1C, LDLRAD4, LEP, LEPROTL1, LGR5, LHB, LILRA6, LIMD2, LIMS1, LINGO4, LMNB1, LOX, LOXL4, LPAR1, LRPAP1, LRRC17, LRRC3, LRRC40, LSM10, LTB, LTBP2, LTF, LY6D, LYAR, MAB21L3, MACF1, MACROH2A2, MAGED2, MANF, MAP2K1, MAP7, MAPK13, MARCKS, MAT1A, MATN2, MCAM, MCF2L, MCL1, MCM5, MCOLN3, MCRIP2, MDFIC, ME2, MED13L, MEIS2, MEST, METTL1, MIEN1, MIPEP, MLC1, MMP19, MPHOSPH6, MPRIP, MRPL42, MRTO4, MSRA, MTA1, MTERF1, MTHFD1, MTHFS, MTSS1, MUTYH, MVB12A, MXRA5, MYB, MYC, MYLK, NAAA, NAP1L1, NAT9, NAXD, NCAM1, NCOA1, NDC80, NDUFA8, NDUFAF1, NDUFC2, NDUFS8, NEDD9, NEK1, NEK2, NELFA, NES, NFAT5, NFIB, NFKBIA, NFYB, NINJ2, NME2, NMNAT2, NMUR2, NOTCH4, NPHS1, NPR3, NPTX1, NR4A2, NREP, NT5DC1, NUCB2, NUDT11, NUDT13, NUP155, NUP58, NUPR1, NUSAP1, NXF1, OAS2, OAT, OGFOD3, OPCML, OR1Q1, OR4C13, OR8D4, OR9G1, OSR2, PABPC4, PAFAH1B1, PAFAH1B3, PAIP1, PARM1, PARP1, PARP3, PARVA, PBK, PCCB, PCDH11Y, PCGF6, PCSK5, PCYT1A, PDCD5, PDGFB, PDGFC, PDIA6, PDLIM5, PDZRN3, PEA15, PEX13, PEX14, PFDN2, PFKP, PGLS, PGRMC1, PHF3, PHOX2B, PIAS1, PIK3R4, PIN1, PIP4K2B, PIP4K2C, PITX2, PKHD1L1, PLA2G4C, PLAGL1, PLEC, PLEKHA1, PLEKHG1, PMVK, PODXL, POLE2, POLK, POPDC1, PPIH, PPP2R2A, PPP2R3B, PPP2R5C, PPP2R5D, PPP3R1, PREP, PREX1, PRG2, PRKACB, PRKAG2, PRKAR1A, PRKAR1B, PRKD3, PRNP, PROS1, PRR15L, PRR5, PSG3, PSMA4, PSMB8, PSMD8, PSME1, PSME2, PSMF1, PTBP3, PTCH2, PTEN, PTGS1, PTGS2, PTPRB, PTPRJ, PTX3, QTMAN, RAB9A, RACGAP1, RANGRF, RAP1A, RAP2A, RARS1, RASA4, RBM15, RCBTB2, RCOR1, RCSD1, RDH10, RELCH, RETN, RFC5, RGS1, RGS18, RGS4, RGS7, RHOH, RLIG1, RNF103, RNF125, RPL13, RPL19, RPL24, RPL36, RPS6KB1, RPUSD4, RSAD2, RSKR, RUBCNL, RUVBL1, S100A10, S100A12, S100A3, S100A8, SAMTOR, SASH1, SCO1, SDC3, SDHD, SDR39U1, SEC13, SEC23B, SEC24A, SEC61G, SELENOM, SELENOP, SEMA3B, SEMA4F, SERPINB2, SERPINE1, SF1, SFN, SFSWAP, SGK1, SH2B1, SHANK2, SHLD1, SKI, SLA, SLC1A3, SLC25A19, SLC2A1, SLC2A6, SLC35B4, SLC35F6, SLC36A1, SLC38A10, SLC39A5, SLC41A2, SLC48A1, SLC4A1, SLC4A4, SLC60A1, SLC6A3, SLC7A1, SLC7A6, SLC8A1, SLC9A2, SLCO2B1, SMAD3, SMAD4, SMARCD1, SMC2, SMC3, SMC6, SMCHD1, SMPD2, SMPDL3B, SNAPC2, SNRPA1, SNX11, SNX14, SNX5, SOCS1, SORL1, SP1, SP100, SPI1, SPINK2, SQSTM1, SRP54, SRSF5, SSBP4, SSU72, ST6GAL1, STARD3, STK32B, STON2, STRIP2, STX6, SUMO3, SUV39H1, SYBU, SYDE1, SYMPK, SYNE1, SYS1, TAB1, TAF5, TARBP1, TC2N, TCAF1, TCEAL1, TCFL5, TCL1A, TEX11, THEM6, TJP1, TLE3, TLR7, TMED2, TMEM176A, TMEM45B, TMEM59, TMEM80, TMSB15A, TNF, TOMM20, TP53I3, TPGS2, TRAPPC2L, TRIB1, TRIM2, TRIM21, TRIM22, TRIO, TSLP, TSPAN12, TSPAN31, TTC1, TTC12, TTLL6, TUBB2B, TUBB4A, TUBB4B, TWSG1, TXNL1, U2SURP, UBE2C, UBE2E1, UBE2E3, UBTD1, UCHL1, UCK2, UCN3, UNC13B, UNC5A, UNC5B, URB2, UROS, USF3, UTP23, VAT1, VCAM1, VDAC3, VEZT, VLDLR, VPS45, VRK1, VWA3B, WARS1, WDR18, WDR26, WDR45, WDR82, WNT1, WWP1, WWTR1, XK, XPOT, XRCC3, ZBED5, ZDHHC2, ZFAND4, ZGRF1, ZNF207, ZNF365, ZNF563, ZNF571, ZNF749

Column: 1476-4598-12-70-S6.xlsx-c2_all_v3_1_symbols_7ARACNE_FAe-Unnamed_147
Genes (713): AAGAB, ABCB11, ABHD14B, ACACA, ACAD8, ACAT2, ACKR1, ACSM2A, ACTA2, ACTN1, ACTN4, ADAMTS5, ADAMTS9, ADAMTSL4, ADD3, ADGRE1, ADPRM, ADRA2A, ADRB1, AEBP1, AFF4, AGRN, AIMP2, AK1, AKIRIN2, AKR1C1, ALAS1, ALDH1B1, ALDH7A1, ALDOA, ALOX15B, AMER3, AMMECR1, AMOTL2, AMT, AMY1A, ANK1, ANK3, ANKH, ANKRD11, ANKRD33B, ANKRD36B, ANP32B, ANTXR2, ANXA3, AP3B2, APOC1, AQP1, ARAP2, AREG, ARFGAP1, ARHGAP1, ARHGAP17, ARHGAP22, ARHGAP24, ARMC2, ARPC1B, ARRDC3, ASPM, ATG10, ATG101, ATOSA, ATRNL1, AURKB, AVL9, B3GNT4, B4GALNT2, BACH1, BAG6, BARD1, BARX2, BCAS1, BCCIP, BCL2L11, BCL3, BCLAF1, BEX1, BGN, BMP8B, BNIP3L, BOP1, BRS3, BTG1, C19orf33, C3AR1, C7, CA13, CAAP1, CACNG7, CALCOCO2, CALHM6, CALM1, CALM2, CAMTA1, CANT1, CAP1, CAP2, CARD10, CBLB, CBX2, CBX3, CCDC125, CCDC152, CCDC32, CCDC6, CCKAR, CCN2, CCNB1, CCND1, CCNF, CCNG2, CCR7, CCT4, CD151, CD1C, CD24, CD28, CD46, CD53, CD68, CDC20, CDC25B, CDCA7L, CDCA8, CDK1, CDK14, CDKL1, CDKN2D, CDON, CDYL, CEBPD, CELF2, CENPF, CENPK, CEP70, CERCAM, CGA, CHML, CHMP1A, CHST4, CMBL, CMTM2, CNBP, CNOT12, CNOT6, CNOT6L, CNOT7, CNTFR, COA7, COL1A2, COL4A1, COL4A6, COLGALT2, CORO1A, COX5B, CPN1, CPSF7, CPT2, CPVL, CRIPTO, CSF2RA, CSRP2, CTCF, CTF1, CTSK, CUX1, CX3CL1, CXCL10, CXCL6, CYP4X1, CYRIB, CYSLTR2, DAB2IP, DBT, DCP2, DCTN2, DDX39B, DEFA3, DGAT1, DGKA, DHCR24, DHFR, DHRS3, DKK3, DNAH3, DNAJC1, DNAJC21, DNM2, DOCK11, DOP1B, DPF2, DPYSL2, DSP, DUSP1, DUSP14, EARS2, ECT2, EDN1, EEF1AKMT3, EEIG1, EFEMP1, EGR2, EIF1B, EIF2A, EIF4A1, EIF4G1, EIF4G3, EMP3, ENO1, ENO2, ENSA, ENTPD2, EP300, EPHA1, EPHA3, ERCC4, ERO1A, ESCO2, ETNK1, ETS1, EXOC7, EXOSC4, EZH2, F2R, FAM89B, FANCI, FANCM, FASN, FASTKD2, FBLN1, FBXO3, FEM1B, FEN1, FFAR1, FGB, FGF20, FGF9, FGFR1, FGFR2, FILIP1L, FLT3, FMO4, FN3K, FNTA, FRY, FSCN1, FSHR, FSTL1, FUCA1, GAB1, GALK1, GALNT4, GAS6, GATM, GBP3, GCA, GDPD1, GFPT2, GGA2, GGCT, GGT5, GINS3, GLE1, GNA11, GNA13, GNAI1, GNG10, GOT2, GPD2, GPR65, GPS1, GPSM1, GPX4, GREM2, GRK2, GSTK1, GUCY1A2, H2AX, H4C12, HAAO, HADH, HAX1, HDAC2, HDAC9, HDGF, HES1, HEY1, HGFAC, HLA-DMB, HLA-DQB1, HLA-DRB4, HMGA2, HMGB2, HMGN4, HMMR, HNF1B, HOOK2, HOPX, HOXA2, HOXB6, HOXC13, HOXC6, HS3ST2, HSBP1, HSPA4L, HSPA8, HSPG2, ICAM3, ICAM4, IDO2, IER2, IFIT1, IKBIP, IL10, IL15, IL15RA, IL17D, IL1B, IL1R2, IL4, IL4R, ILRUN, INPP5D, INSIG1, INTS3, INTS6, IRAK3, IRF8, IRF9, ISOC1, ITGAV, ITIH2, ITIH4, ITPK1, ITPR1, ITPR3, JPT1, KATNA1, KCNJ9, KCNS3, KIDINS220, KIF15, KIF23, KIF2A, KIFC1, KLF9, KLHL24, KPNA2, KRR1, KRT14, KRT23, KRT80, KTN1, LAD1, LAMA2, LCN2, LECT2, LEF1, LEPROT, LIF, LIMCH1, LIMK1, LMO3, LOC389831, LRRN2, LSM14A, LSM2, LTBR, LUM, LY9, MAG, MAGED1, MAOA, MAP1A, MARCHF3, MARCKS, MATN2, MCM4, MCM7, MCM8, MET, MIX23, MKI67, MLLT11, MMD, MMP7, MMRN1, MMS22L, MRPL14, MRPL37, MST1R, MT2A, MTCL1, MTOR, MVB12B, MXRA7, MYH9, MYORG, MYT1, NAB1, NADK, NAIP, NBR1, NDNF, NDUFA7, NDUFAF3, NDUFC1, NDUFS7, NECTIN3, NFATC1, NINL, NLRP1, NOB1, NOP2, NOX4, NPC2, NPPA, NPR2, NSD2, NSDHL, NSFL1C, NUP54, NUP85, NUPR1, NUSAP1, NXT2, OASL, OGA, OPRK1, OR4C12, OR4X1, OTP, P4HB, PAM, PAQR3, PAX3, PBX1, PCDHB13, PCDHB5, PCGF3, PCLO, PCOLCE, PDE4D, PDF, PDGFA, PDGFRA, PECAM1, PERP, PEX11A, PEX19, PFN2, PGAP3, PGGT1B, PGM1, PHGDH, PHTF2, PIF1, PIK3R1, PIP5K1A, PITPNB, PKMYT1, PLCXD3, PLEK2, PLIN2, PLK4, PLSCR1, PMM1, POP5, PPAN, PPARA, PPFIA1, PPIL1, PPM1G, PPOX, PPP1CA, PPP1R10, PPP2CA, PPP2R5C, PPP2R5E, PPY, PRC1, PRDM15, PRDX1, PRELP, PREP, PRMT2IP, PROM2, PSEN2, PSG7, PSMD9, PSME2, PSMG1, PSPC1, PSPN, PSRC1, PTBP3, PTH1R, PTK2B, PTPRE, PTPRO, PTPRZ1, PTTG1, PTTG1IP, PYGL, PYGO2, QRICH1, R3HDM4, RAD18, RAD51AP1, RAMP3, RAP1B, RAPGEF2, RARB, RASL10A, RASSF9, RBCK1, RBM10, RBM12, RBMS3, RBP7, RECK, REEP2, REPIN1, RFC1, RFC4, RFWD3, RGS10, RGS12, RGS2, RGS3, RHAG, RHBDD3, RIGI, RMDN3, RNASE4, RNF130, RNF135, RNF138, RPAIN, RPL19, RPL21, RPL28, RPS19, RPS25, RPS6KA1, RPUSD1, RPUSD4, RRP9, RUFY4, RUNX1T1, RUSC1, S100A12, S100A2, S100A6, S100A9, SAMD10, SAMD9, SDCBP, SDR9C7, SEC24B, SEC61A1, SEMA6A, SENP7, SEPTIN6, SFPQ, SH3RF1, SHFL, SHTN1, SIAE, SINHCAF, SIPA1L1, SIRPA, SIVA1, SKA3, SLC15A3, SLC16A3, SLC16A4, SLC22A9, SLC24A5, SLC25A14, SLC25A16, SLC25A22, SLC25A36, SLC25A44, SLC29A1, SLC38A1, SLC39A9, SLC40A1, SLC4A2, SLC4A7, SLC52A2, SLC5A3, SLC5A6, SLC6A11, SLC6A4, SLC7A1, SLFN11, SLFN12L, SMAD6, SMC4, SMC5, SMPX, SMURF1, SNAPC1, SNRPD1, SOCS2, SORT1, SOX15, SPESP1, SPG7, SPIRE1, SPON2, SPOPL, SRP68, SRSF1, SRSF3, SRSF9, SSH3, SSX2, ST3GAL5, ST6GALNAC6, STAMBPL1, STAT1, STC1, STIL, STX3, SUCO, SULT1A1, SULT2B1, SYCP3, SYDE1, TACR1, TAGLN2, TBC1D22A, TBC1D31, TBCB, TBCCD1, TCF12, TCN2, TENT5C, TFPI, TFPI2, THBD, THBS1, TIA1, TIMP1, TIMP3, TLN1, TLR3, TMED5, TMEM131L, TMEM158, TMEM165, TMEM200A, TMEM273, TNFAIP3, TNFSF11, TOX2, TPGS1, TRA, TRAF3, TRAPPC4, TRIB2, TRIM21, TRIP13, TRMT10B, TRPV4, TSPAN12, TUFM, TVP23B, UBE2M, UBXN4, UGT3A1, ULBP1, UPK1A, UQCRC2, USH1C, USP12, USP19, USP2, USP46, VCAM1, VCL, VEGFA, VIM, VPREB3, VPS13C, VPS35, VSIG4, WBP11, WDR43, WWTR1, XRN1, YES1, YIPF2, YJU2B, ZBTB48, ZC3H12A, ZFPM1, ZFYVE28, ZNF16, ZNF248, ZNF292, ZNF304, ZNF407, ZNF419, ZNF441, ZNF550, ZNF567, ZNF593, ZNF678, ZNF710, ZPBP

Column: 1476-4598-12-70-S6.xlsx-c2_all_v3_1_symbols_7ARACNE_FAe-Unnamed_148
Genes (716): ABCA1, ABCC1, ABHD14A, ABLIM3, ABTB3, ACO1, ACSL6, ACTR3B, ACVR1B, ACVRL1, ADAP2, ADCK5, ADGRA3, ADIRF, ADRA1D, ADRB2, AFG2A, AGO2, AHNAK2, AHSG, AKAP12, ALDOC, ALPP, AMPD2, ANAPC7, ANK2, ANK3, ANKEF1, ANKRD55, ANKS1A, ANO1, ANP32A, ANPEP, AP1B1, APCDD1L, APOBR, ARAF, ARHGAP20, ARHGAP42, ARHGAP5, ARHGEF7, ASXL2, ATF1, ATF5, ATP11C, ATP2A2, ATP5PB, ATP6AP1, ATP6V0C, ATP6V1C2, AVP, B4GALNT1, B4GALNT2, BAX, BCAT1, BICD1, BNC2, BNIP3L, BTBD17, BUB1, C1QTNF4, C21orf91, C2CD2, C5AR1, CALB1, CATSPERZ, CBFB, CBL, CBX5, CCL2, CCND2, CCNDBP1, CCNL1, CCNL2, CCR8, CCT3, CCT5, CD40, CD79A, CD93, CD96, CDC25A, CDC42EP3, CDC42SE1, CDC6, CDC7, CDCA2, CDCA7, CDH1, CDH18, CDK2AP1, CDK7, CEACAM16, CELSR1, CENPN, CENPV, CEP250, CFAP141, CHD3, CHRNA7, CHST11, CHST12, CHST5, CHTOP, CIAPIN1, CIDEA, CITED4, CKS1B, CLCA1, CLDN10, CLEC12A, CLEC2L, CLEC7A, CLIP1, CLP1, CNOT3, CNOT8, CNPY2, COL11A1, COL13A1, COLEC12, COPRS, COX5B, COX7A2, COXFA4, CP, CPA3, CPNE1, CPPED1, CRABP2, CREB3L4, CRIP1, CRISP3, CRTC2, CRYZ, CSF3, CSGALNACT2, CSNK1D, CSPG4, CTF1, CTNNA1, CTNNAL1, CTNND1, CTSS, CTTNBP2NL, CXCL11, CXCL12, CXCL2, CXCR4, DAB1, DAG1, DBI, DCDC2, DCLK1, DEFA4, DGCR2, DGKA, DGKB, DGUOK, DMRTC1B, DNAJA1, DNAJB9, DPAGT1, DPH2, DPP3, DPYSL5, DRC11, DSN1, DTNBP1, DUSP1, DUSP3, DUSP4, E2F3, ECM2, ECT2, EEIG1, EGLN1, EGR3, EHMT2, EIF2S1, EIF5, ELOVL3, EMILIN1, EML1, EMP2, EMX1, ENTPD5, EPHX2, EPN3, ERBB4, ERH, ERP44, ESRRB, EZHIP, F2RL1, F3, FANCI, FAR2, FAS, FCAR, FEN1, FFAR3, FGF5, FHIT, FLI1, FLRT3, FMN2, FOS, FOSL2, FRMD4B, FTH1, FYN, G2E3, GABARAPL1, GALNT14, GALNT2, GAMT, GCHFR, GDF15, GGH, GJC1, GLMP, GLRX3, GMNN, GNA13, GNAL, GNB4, GNG11, GOLM1, GPC5, GPR35, GPRC5C, GRAMD1B, GRIP1, GSDME, GSTA4, GSTCD, GSTT2, GUCY1A1, GYS1, H4C16, HADHA, HAT1, HBD, HBM, HBP1, HCFC1, HDIP1, HECTD1, HELLS, HERC5, HERPUD1, HHEX, HMGB2, HMGN2, HNRNPA1, HORMAD1, HOXA9, HOXB2, HOXB8, HOXD8, HS6ST1, HSD17B6, HSPA4, HTR2C, HTRA3, HUS1, HYOU1, ID1, ID2, IFIT2, IFITM1, IGFLR1, IL12RB1, IL1RN, IL34, IL4R, IL6ST, ILF3, IMMP2L, INAVA, INSL3, INTS1, INTS2, IPO7, IRF4, IRS2, IRX3, ISLR, ITFG1, ITGAX, ITGB7, ITGB8, ITPR2, ITSN1, JAG1, JCHAIN, JMJD6, JPT1, JTB, JUP, KCND1, KCNJ10, KCNJ2, KCNJ8, KCNMA1, KCNQ2, KCTD15, KHDRBS3, KIF11, KIF4A, KIF5B, KLF9, KLHL14, KLHL2, KLHL7, KLK12, KRT7, KTN1, LANCL1, LAT, LAT2, LCT, LDB1, LDHB, LEP, LEPROT, LGALS8, LHCGR, LIMK1, LIMK2, LMOD1, LNX1, LOX, LPGAT1, LPP, LSM2, LSS, LTK, MAGED4B, MALL, MAP2K4, MAP3K15, MARCKSL1, MASP1, MBD2, MBNL2, MBTPS2, MCAM, MCL1, MCM10, MCU, MDM2, ME1, MEGF8, METTL25B, METTL9, MFGE8, MFNG, MGAM, MICB, MICOS13, MIF, MIGA2, MKI67, MKRN1, MLH1, MMD2, MMP11, MNMIP1, MPO, MRC1, MRFAP1, MRPL20, MRPL4, MRPL52, MRPL57, MSI2, MSR1, MT2A, MUC1, MUC4, MX1, MX2, MXRA7, MYH11, MYL1, MYO6, NAP1L5, NARF, NBN, NCAN, NCR3LG1, NDNF, NDRG2, NDUFA3, NDUFC2, NEDD4L, NEGR1, NELFA, NETO1, NF1, NFKB2, NFKBIA, NHERF1, NOS1AP, NQO1, NR1D2, NR2E1, NR4A2, NSD2, NTAQ1, NTS, NUCLEOLIN, NUDT11, NUFIP2, NUMA1, NUP210, NUP42, OBSL1, ODF2L, OGA, OLFML1, OLIG2, OPA1, OR51V1, OSER1, PABPN1, PAFAH1B1, PARP2, PC, PCBD1, PCDH18, PCID2, PCSK5, PDCD5, PDIA5, PDIA6, PDK2, PDK3, PDRG1, PELI1, PEX11A, PF4, PFDN6, PGD, PGM2, PI3, PIK3R1, PIM2, PITX3, PKM, PLAAT3, PLAC8, PLAGL1, PLEKHG3, PLIN3, PLK1, PLK4, PLPP3, PLS3, PLXDC1, PLXDC2, PMEPA1, PMP22, POLR2D, POLR3F, POMGNT1, POP7, POPDC2, PPIA, PPM1B, PPP1CC, PPP1R2C, PPP1R3C, PPP2CB, PPP2R5B, PPP2R5C, PPP3CA, PPP6C, PRC1, PRDM14, PRDM6, PRELID3B, PRELP, PREX1, PRKAG2, PRKAR1B, PRKCA, PRKCB, PRKG2, PRP4K, PRPF19, PRPF40A, PRPSAP1, PRSS16, PRUNE1, PSMD10, PSMD6, PSMD8, PTH, PTMA, PTPRE, PYGL, PYM1, QPCT, QSER1, RAB6B, RABEP2, RAD21, RAD51, RAD54L, RAD54L2, RAD9A, RAP1B, RAPGEF2, RASAL3, RASSF4, RBBP6, RBM19, RBM47, RBP4, RFX1, RHEB, RHO, RNASE1, RNASE6, RNF4, RNF5, RNMT, ROCK1, RPF2, RPL13, RPL22, RPL26L1, RPL30, RPS21, RPS27, RRBP1, RRS1, RSU1, RTKN, RWDD4, RYK, SACK1F, SARAF, SAT1, SBF2, SCAF4, SCRIB, SDC4, SDCBP2, SDHC, SDS, SERPINB1, SERTAD3, SHCBP1, SHMT1, SHROOM2, SKIL, SLC13A2, SLC13A5, SLC17A2, SLC1A5, SLC22A7, SLC25A14, SLC25A18, SLC25A5, SLC38A2, SLC39A1, SLC39A10, SLC39A14, SLC3A2, SLC5A1, SLC6A12, SLC7A7, SLCO1B3, SMAD4, SMARCC1, SMC3, SMC4, SMCHD1, SMCR8, SMTN, SNPH, SNRPD2, SNRPN, SOCS1, SOCS2, SOX10, SOX9, SP2, SPDYE3, SPI1, SPIB, SPNS3, SPOCK2, SQSTM1, SRD5A1, SRGN, SRP72, SRPK3, SSB, SSR4, SSRP1, ST14, ST3GAL5, ST8SIA4, STAM, STAMBPL1, STING1, STK17B, STK4, STMP1, STX7, SUCO, SULT1B1, SUV39H2, SYT2, SYT3, TAF12, TANK, TBCD, TBL1XR1, TBR1, TBXT, TCEAL2, TDRKH, TEX264, TFAP4, TFF3, TFPI, TGFBR3, TGIF2, THAP6, TIA1, TIAM1, TIMM17A, TIMM22, TINAGL1, TK1, TK2, TMED5, TMEM123, TMEM131, TMEM39A, TMEM87B, TMSB10, TNFAIP3, TNFRSF25, TNFSF10, TNPO2, TOB1, TOP1, TOP2A, TP53, TPD52L3, TPM1, TRIB2, TRIM16, TRIM37, TRPC7, TSC2, TSC22D3, TSPYL1, TSR1, TTC39B, TTK, TTLL5, TUBA1B, TUBA1C, TUBB2B, TUBGCP2, TXNL4A, UBAC1, UBC, UBE2C, UBE2Q2, UBE2QL1, UBXN2A, UGT1A6, UQCR11, USP3, USP33, UVSSA, VAMP5, VAV1, VDAC1, VPS37B, WDR20, WDR31, WIPF1, WNT10B, WNT3, WRN, WSB1, XCL2, XPO1, YARS1, YWHAB, ZBED1, ZBED5, ZBTB1, ZBTB21, ZCCHC10, ZGRF1, ZMYND19, ZMYND8, ZNF260, ZNF282, ZNF395, ZNF440, ZNF444, ZNF445, ZNF608, ZNRF4
